Gene lists read by software from the paper's tables and supplementary files (Rummagene). Names were converted to human gene symbols, whatever the organism studied; row order is not kept.

Genes (5): BAG1, BRCA1, TUBB3, RRM1, ERCC1
Column: 1756-9966-31-25.nxml--Gene
Caption: s, annealing at different temperature for different gene for 40 s, and elongation at 7**2**  Primers for gene analysisERCC1BAG1BRCA1RRM1TUBB3β-actin

Paper: PMC3338093
